Gene lists read by software from the paper's tables and supplementary files (Rummagene). Names were converted to human gene symbols, whatever the organism studied; row order is not kept.

Genes (6): BLM, BRCA1, FANCA, FANCG, KDM1A, POLD1
Column: JCMM-24-9839.nxml--Unnamed_0
Caption: have been conducted for different these genes. All the results are shown in Table **1**  Six candidate genes' transcription in Oncomine databaseBLMBRCA1FANCAFANCGKDM1APOLD1

Genes (24): ATR, FAAP100, FAAP24, FANCE, FANCL, H2BC11, H2BC12, H2BC13, H2BC15, H2BC17, H2BC21, H2BC26, H2BC5, H2BC9, H4C1, H4C11, H4C12, H4C14, H4C2, H4C3, H4C9, HES1, MSH5, UBE2T
Column: JCMM-24-9839-s006.xls-Sheet1-TableS3_Neighboring_genes_of_BLM_with_a_mutation_rate_greater_than_10
Caption: and KEGG enrichment analyses were also assessed for these genes by DAVID software (Tables **S3**)  Table S3  Click here for additional data file

Genes (45): ATF2, ATR, CCNE1, CDKN1B, CSNK2A1, E2F4, E2F6, FANCE, FANCG, FANCL, H2BC11, H2BC12, H2BC13, H2BC15, H2BC17, H2BC21, H2BC26, H2BC5, H2BC9, H4C1, H4C11, H4C12, H4C14, H4C2, H4C3, H4C9, MAX, MDC1, NBN, NF1, PALB2, PCNA, RAD21, RBL1, RBL2, RNF8, RPA1, SMC1A, STAG1, STAG3, SYCP2, TBP, TEX15, TFDP2, TP53
Column: JCMM-24-9839-s006.xls-Sheet2-TableS3_Adjacent_genes_of_BRCA1_with_a_mutation_rate_greater_than_10
Caption: and KEGG enrichment analyses were also assessed for these genes by DAVID software (Tables **S3**)  Table S3  Click here for additional data file

Genes (12): AKT1, FAAP24, HES1, HUS1, RAD1, RAD17, RFC4, RPA1, TOPBP1, UBA52, UBE2T, WDR48
Column: JCMM-24-9839-s006.xls-Sheet3-TableS3_Adjacent_genes_of_FANCA_with_a_mutation_rate_greater_than_10
Caption: and KEGG enrichment analyses were also assessed for these genes by DAVID software (Tables **S3**)  Table S3  Click here for additional data file

Genes (10): FAAP24, HES1, RAD1, RAD17, RFC4, RPA1, TOPBP1, UBA52, UBE2T, WDR48
Column: JCMM-24-9839-s006.xls-Sheet4-TableS3_Adjacent_genes_of_FANCG_with_a_mutation_rate_greater_than_10
Caption: and KEGG enrichment analyses were also assessed for these genes by DAVID software (Tables **S3**)  Table S3  Click here for additional data file

Genes (31): H2AC11, H2AC15, H2AC17, H2AC20, H2AC8, H2BC11, H2BC12, H2BC13, H2BC15, H2BC17, H2BC18, H2BC21, H2BC26, H2BC5, H2BC9, H3C10, H3C13, H3C2, H3C4, H3C6, H3C8, H4C1, H4C11, H4C12, H4C14, H4C2, H4C3, H4C9, HDAC10, KDM1B, SPEN
Column: JCMM-24-9839-s006.xls-Sheet5-TableS3_Adjacent_genes_of_KDM1A_with_a_mutation_rate_greater_than_10
Caption: and KEGG enrichment analyses were also assessed for these genes by DAVID software (Tables **S3**)  Table S3  Click here for additional data file

Genes (16): CIAO1, DBF4, MCM10, MCM4, NUBP1, ORC1, ORC2, ORC4, ORC5, POLH, POLL, POLQ, RPA1, RTEL1, TENT4A, TERT
Column: JCMM-24-9839-s006.xls-Sheet6-TableS3_Adjacent_genes_of_POLD1_with_a_mutation_rate_greater_than_10
Caption: and KEGG enrichment analyses were also assessed for these genes by DAVID software (Tables **S3**)  Table S3  Click here for additional data file

Paper: PMC7520306
